Paper: PMC8704158
Source: Rummagene, which extracts columns of genes from supplementary tables. Genes are given as human symbols even where the study used another organism, and not in the table's order.

Column: CAM4-11-61-s001.docx-1-Gene_mutation
Caption: filtering criteria, imposed using base R functions on GEMINI outputs, are shown in Figure **S1**  Supplementary Material  Click here for additional data file
Genes (23): EZH2 LRP1B SMARCA4 MYCBP2 BAG6 TANC2 SETD2 EP300 BLTP1 DIAPH1 BTG1 PKD1 BCL2 NEK1 NDRG1 PARP10 CARD11 CREBBP FANCA KMT2C H1-5 ANXA6 AMPH

Column: CAM4-11-61-s001.docx-2-Gene_mutation
Caption: filtering criteria, imposed using base R functions on GEMINI outputs, are shown in Figure **S1**  Supplementary Material  Click here for additional data file
Genes (18): TNFRSF14 KMT2D TANC2 MYCBP2 H1-5 ANXA6 CREBBP LRP1B PARP10 DIAPH1 PKD1 NEK1 AMPH BTG1 TNFAIP3 EZH2 BLTP1 BCL2
